Source: Rummagene, which extracts columns of genes from supplementary tables. Genes are given as human symbols even where the study used another organism, and not in the table's order.

Genes (6): GRID1, PLCL1, HTR3A, S100Z, ASB4, C14orf132
Column: pone.0253611.s001.docx-4-Unnamed_16; pone.0253611.s001.docx-4-Unnamed_17
Caption: (HyperGEN) and the Women’s Health Initiative (WHI). Descriptions of each cohort are available in **S1 File**  Materials.(DOCX)  Click here for additional data file

Genes (7): HOXB2, LRPPRC, PEX14, HOXB4, HOXB3, HOXB6, ACTG1
Column: pone.0253611.s004.xlsx-TableS11-Unnamed_8
Caption: S11 Table in **S4 File**  S11 and S12 Tables.(XLSX)  Click here for additional data file

Genes (26): HOXB3, FGF8, GLIS1, ART4, SLC8A1, NPM3, ERP27, HOXB1, CDK5RAP3, IGSF9B, PITX3, HOXB2, KIF1B, CUEDC2, HOXB7, PEX14, PDE6G, PSD, KCNIP2, MGP, NPLOC4, ARHGDIB, PGD, SPATA19, TSPAN10, GBF1
Column: pone.0253611.s004.xlsx-TableS12-Unnamed_9
Caption: S11 Table in **S4 File**  S11 and S12 Tables.(XLSX)  Click here for additional data file

Paper: PMC8253404
